Gene lists read by software from the paper's tables and supplementary files (Rummagene). Names were converted to human gene symbols, whatever the organism studied; row order is not kept.

Genes (7): WNT5B INPP4B POLD1 COMT RABEP2 SGSM3 DMPK
Column: elife-47789-supp3.docx-0-Gene_name
Caption: 1. We confirmed that there were no off-target effects due to the editing procedure (**Supplementary file 3**)  Summary from off-target sequencing from CRISPR/Cas9 editing

Paper: PMC6927689
